Paper: PMC12660282
Gene lists read by software from the paper's tables and supplementary files (Rummagene). Names were converted to human gene symbols, whatever the organism studied; row order is not kept.

Column: Table1.docx-0-Target
Genes (5): TBP, TLR7, IL6, TNF, TLR8
